Gene lists read by software from the paper's tables and supplementary files (Rummagene). Names were converted to human gene symbols, whatever the organism studied; row order is not kept.

Genes (14): FAU, HTR1E, PSMD1, RPS16, RPS17, RPS18, RPS20, RPS21, RPS23, RPS25, RPS26, RPS27, RPS28, RPS29
Column: mmc5.xlsx-Figure5_and_S5-Unnamed_9

Paper: PMC11635002
